Gene lists read by software from the paper's tables and supplementary files (Rummagene). Names were converted to human gene symbols, whatever the organism studied; row order is not kept.

Genes (2181): A4GALT, AAAS, AAMDC, AAR2, AARD, AASS, ABCA9, ABCB10, ABCC1, ABCC9, ABCF1, ABHD13, ABHD4, ABL1, ACAD11, ACBD4, ACO1, ACOT1, ACOT11, ACOT2, ACOX2, ACOX3, ACTA2, ACTB, ACTG2, ACTN1, ACTR1A, ACVR2A, ADAM19, ADAM33, ADAMTS19, ADAMTS8, ADAMTSL1, ADAMTSL3, ADAMTSL4, ADAP1, ADARB1, ADCY5, ADD1, ADGRD1, ADGRL2, ADH5, ADHFE1, ADISSP, ADPRH, ADRB3, ADSS2, AFAP1, AFF3, AGAP1, AGL, AGO3, AGO4, AGPAT1, AHNAK, AHNAK2, AHSA1, AIDA, AIMP1, AIP, AJM1, AK4, AKAP1, AKAP10, AKAP13, AKIP1, AKIRIN1, AKR1C1, AKT1, AKT1S1, AKT3, ALDH1B1, ALG12, ALKAL1, ALKBH1, ALKBH5, ALKBH6, ALPK1, AMOTL1, AMOTL2, ANAPC15, ANAPC16, ANGPT1, ANGPTL1, ANKRD10, ANKRD11, ANKRD12, ANKRD13A, ANKRD27, ANKRD44, ANKRD49, ANKRD52, ANKS1A, ANO1, ANO6, ANTXR2, ANXA11, ANXA3, ANXA6, AOC3, AOPEP, AP1M1, AP2B1, AP2M1, AP3D1, AP3M1, AP4E1, AP4M1, API5, AQP1, ARB2A, ARGLU1, ARHGAP1, ARHGAP10, ARHGAP5, ARHGEF17, ARHGEF25, ARHGEF26, ARHGEF39, ARID2, ARIH2, ARL10, ARL17B, ARL6IP4, ARMC1, ARMC8, ARMC9, ARMH3, ARRB1, ARRDC4, ARSB, ARSI, ARSJ, ASB1, ASB7, ASXL1, ASXL2, ATF4, ATF7, ATG4B, ATG5, ATL2, ATL3, ATN1, ATP10A, ATP2B4, ATP8B2, ATXN1L, AUTS2, AVEN, AVPI1, AXIN1, AXIN2, AXL, B3GALNT2, B3GNT9, B4GALT2, B4GALT5, B9D2, BAD, BAG1, BAG2, BAHD1, BAZ1B, BBS1, BCAT2, BCDIN3D, BCHE, BCKDK, BCL2L13, BCL2L2, BCL7B, BCL7C, BCL9, BCL9L, BECN1, BFSP1, BHMT2, BICRA, BLOC1S1, BLTP2, BLVRA, BLZF1, BMI1, BMP1, BMP3, BMP4, BMPR1A, BMPR1B, BNC2, BNIP2, BOC, BOLA1, BPIFA2, BPNT2, BRD3, BRD7, BRINP3, BRK1, BRPF1, BRWD1, BTAF1, BTBD7, BTC, BTD, BTF3, BTG2, BZW1, C10orf143, C12orf43, C14orf119, C19orf44, C1QTNF3, C1QTNF7, C1QTNF9, C1R, C1RL, C1S, C1orf174, C1orf21, C1orf54, C22orf39, C3orf62, C3orf70, C5orf24, C6orf47, C6orf89, C8orf82, C8orf88, CAB39L, CABIN1, CACNA1C, CACNA1H, CACNB2, CACTIN, CACUL1, CADPS2, CALCOCO1, CALCOCO2, CALD1, CALML4, CALU, CAMK2G, CAP1, CAPN2, CAPN7, CAPZA2, CAPZB, CASC3, CAV1, CAVIN1, CAVIN2, CBLL1, CBX6, CBX7, CBY1, CC2D2A, CCDC102A, CCDC107, CCDC124, CCDC127, CCDC146, CCDC149, CCDC174, CCDC50, CCDC51, CCDC6, CCDC69, CCDC9, CCDC9B, CCN2, CCN5, CCNI, CCNL2, CCS, CCT3, CCT7, CD151, CD2BP2, CD34, CD81, CD9, CDC23, CDC25B, CDC34, CDC37L1, CDC42BPA, CDC42BPB, CDC42EP2, CDC42EP3, CDC73, CDH23, CDHR3, CDIPT, CDK11A, CDK11B, CDK2, CDK2AP2, CDK8, CDKN1C, CDKN2C, CDPF1, CDR2, CDS2, CDYL, CELF2, CENPB, CEP104, CEP112, CEP126, CEP89, CFL2, CFLAR, CHCHD4, CHD4, CHFR, CHMP3, CHMP4A, CHMP4B, CHMP7, CHRAC1, CHRM3, CHST15, CHTF8, CHUK, CHURC1, CIART, CILK1, CILP, CISD1, CIZ1, CKB, CLASP1, CLCC1, CLCF1, CLEC10A, CLIC4, CLIP1, CLK1, CLMP, CLOCK, CLP1, CLYBL, CMA1, CMPK1, CNGA3, CNIH4, CNKSR3, CNN1, CNNM3, CNOT11, CNOT12, CNPPD1, CNST, CNTLN, CNTNAP3, CNTNAP3B, COA8, COBL, COL12A1, COL15A1, COL19A1, COL24A1, COL28A1, COL4A2, COL5A1, COL6A1, COL6A2, COL8A2, COLEC12, COLGALT1, COMMD6, COMMD7, COPS6, COPZ2, COQ10B, COQ7, COQ9, CORO1C, COX20, COX7C, CPA3, CPD, CPT1A, CPXM2, CRCP, CREB3, CREBBP, CRIP2, CRISPLD2, CRTAP, CRTC3, CRY1, CRYZL1, CSDE1, CSNK1A1, CSNK1D, CSPG4, CSRP1, CST5, CSTF2T, CTBP2, CTC1, CTDSP1, CTDSP2, CTDSPL, CTF1, CTIF, CTNNA1, CTNNBL1, CTSG, CUEDC1, CUEDC2, CUL1, CUX1, CYP2U1, CYP39A1, CYP4V2, CYS1, CZIB, DAAM1, DAAM2, DACT3, DAG1, DAPK1, DAPK3, DARS1, DAXX, DAZAP1, DBN1, DBNL, DBR1, DBT, DCAF10, DCAF5, DCAF8, DCHS1, DCP1B, DCTN2, DCTN5, DCUN1D4, DDR2, DDX17, DDX18, DDX19A, DDX19B, DDX23, DDX24, DDX39B, DDX42, DDX47, DDX5, DDX50, DEDD, DEFB118, DEFB124, DEK, DENND1A, DENND2A, DENND2B, DENND6A, DERA, DES, DEXI, DFFA, DGKG, DGLUCY, DHRS3, DHRS4, DHRS4L2, DHX29, DHX35, DHX38, DICER1, DIDO1, DIP2C, DIPK1A, DISP1, DIXDC1, DKK4, DLD, DLG5, DLGAP4, DLST, DMAC2, DMPK, DMRTA1, DMWD, DNAAF5, DNAAF9, DNAH11, DNAJA2, DNAJB5, DNAJB6, DNAJC1, DNAJC13, DNAJC21, DNAJC8, DNMT3A, DNPEP, DNTTIP1, DOCK8, DORIP1, DPF2, DPH3, DPM3, DPP9, DPT, DPY19L4, DPYSL3, DRG2, DST, DSTN, DTWD1, DTX3, DTX3L, DUSP22, DUSP3, DVL2, DVL3, DYM, DYNC1H1, DYNC1I2, DYNC2I1, DYNLT1, DYRK1A, DYRK2, E2F4, E2F6, EBF4, ECRG4, EDC4, EEF1A1, EEF1AKMT1, EEF1D, EEF2, EEPD1, EFCC1, EFEMP2, EGFR, EHBP1, EHBP1L1, EHD1, EHD2, EHMT1, EID1, EIF2B1, EIF2B4, EIF2D, EIF2S1, EIF3B, EIF3F, EIF3G, EIF3K, EIF4E3, EIF4EBP2, EIF4ENIF1, EIF4G1, EIF4G2, EIF4H, EIF5B, ELAC2, ELAVL1, ELF2, EMC2, EMC8, EMILIN1, EML1, EMP3, EMSY, ENAH, ENKD1, ENOX1, ENTR1, ENTREP3, ENY2, EOGT, EP300, EPHA7, EPM2A, ERC1, ERCC6L2, ERGIC2, ERRFI1, ERVFRD-1, ESD, ESS2, ESYT1, ESYT2, ETF1, EVA1C, EVC, EVC2, EXD2, EXD3, EXOC3, EXOC5, EXOG, EXOSC1, EXTL2, EXTL3, F2RL2, FAAP20, FADD, FAF1, FAM114A1, FAM117A, FAM120A, FAM120AOS, FAM124A, FAM13B, FAM13C, FAM149A, FAM168B, FAM184A, FAM185A, FAM204A, FAM20B, FAM20C, FAM219B, FAM222B, FAM234A, FAM32A, FAM89B, FAM8A1, FAT1, FAT4, FAU, FAXC, FBH1, FBRSL1, FBXL12, FBXL22, FBXL7, FBXO17, FBXO30, FBXO6, FBXO8, FBXO9, FBXW4, FBXW5, FEM1C, FER, FERMT2, FGD6, FGFR1, FGL2, FHIP2A, FHIP2B, FILIP1, FILIP1L, FKBP5, FKRP, FLII, FLT3LG, FMC1, FNBP1, FNIP2, FOXF1, FOXF2, FOXJ2, FOXN3, FOXP1, FOXP2, FRG1, FSTL1, FTSJ3, FUBP3, FYCO1, FYTTD1, FZD6, FZD7, GAB1, GABPB2, GABRR2, GADD45G, GADL1, GALNT12, GALNT17, GALNT2, GAS6, GATAD1, GBA2, GBP2, GCLC, GCNT4, GDE1, GDF7, GDNF, GEM, GFRA1, GFRA3, GGPS1, GID4, GINM1, GIPC3, GJA1, GJC1, GLI2, GLI3, GLIPR2, GLIS2, GLP2R, GLYR1, GMEB2, GNA11, GNAI2, GNAQ, GNAZ, GNB4, GNG12, GNPAT, GNPDA2, GOLGA1, GOLPH3, GORASP1, GOSR1, GPAT2, GPATCH2L, GPN2, GPN3, GPR155, GPR161, GPR17, GPR20, GPSM2, GREB1L, GRIP1, GSAP, GSN, GSTM4, GTF2A1L, GTF2E1, GTF2E2, GTF2H5, GTF2IRD1, GTF2IRD2, GTF2IRD2B, GTPBP1, GUCD1, GUCY1A1, GUCY1B1, GYG1, GYPC, H2AZ2, HACD1, HACD4, HADH, HAND2, HBP1, HCFC2, HCRTR1, HDAC4, HDAC7, HDAC9, HEATR5A, HEATR6, HECTD2, HEMK2, HERC2, HERC3, HGSNAT, HIC1, HIF1AN, HIF3A, HIGD1A, HIGD2A, HIKESHI, HIPK3, HK1, HLF, HMCN1, HMCN2, HMG20B, HMGN1, HMGN4, HNRNPAB, HNRNPDL, HNRNPF, HNRNPK, HNRNPLL, HNRNPUL1, HNRNPUL2, HOXA2, HOXA3, HOXA4, HOXB2, HOXB3, HOXB4, HP1BP3, HPGDS, HPS1, HPS6, HPSE2, HROB, HS1BP3, HSF1, HSF2, HSF4, HSPA2, HSPB1, HSPB8, HSPG2, HTR2B, HTRA2, HTRA3, IAH1, ICE1, ID1, ID3, IDH3B, IFITM3, IFRD2, IFT38, IFT43, IFT54, IFT81, IGHMBP2, IGSF9B, IK, IKZF4, IL17RC, IL33, IL4R, IL6ST, ILK, ILKAP, IMMP2L, IMP4, IMPA2, IMPG2, INAFM1, ING2, ING4, INHBA, INMT, INO80E, INPP5A, INPP5B, INPPL1, INTS11, INTS12, INTS15, INTS3, INTS5, INTS8, IPO7, IPO8, IRAG1, IRF2BP1, IRF2BPL, IRS2, ISL2, ISOC1, ISY1, ITGA1, ITGA5, ITGA7, ITGA9, ITGB1, ITGB3BP, ITPK1, ITPKB, ITPR1, IWS1, JADE2, JAM2, JAM3, JAZF1, JHY, JMJD6, JMJD8, JMY, JOSD2, JPH2, KANK1, KANK2, KANSL1, KANSL3, KAT5, KAT6B, KATNAL1, KBTBD3, KCNB1, KCNB2, KCND3, KCNF1, KCNH2, KCNJ8, KCNMA1, KCNMB1, KCNQ4, KCNT2, KCTD10, KCTD12, KCTD15, KCTD18, KCTD7, KCTD9, KDM3A, KDM3B, KHNYN, KIAA0040, KIAA0232, KIAA0753, KIAA1143, KIAA1191, KIAA1614, KIAA2013, KIF13A, KIF5B, KIF7, KIT, KITLG, KLF10, KLF12, KLF15, KLF17, KLF7, KLF9, KLHDC2, KLHDC8B, KLHL21, KLHL25, KLHL29, KLHL42, KLHL5, KMT5A, KPNA4, KPNA6, KRAS, KRCC1, KXD1, L3MBTL2, LAMA4, LAMA5, LAMB1, LAMB2, LAMC1, LARP7, LAT, LATS1, LATS2, LBH, LBR, LCAT, LCLAT1, LCN10, LCN6, LDAF1, LDB1, LDLRAD2, LENG1, LGI2, LHCGR, LIG3, LIMS2, LMAN2L, LMOD1, LOC124900286, LONRF1, LOXL2, LPP, LRCH1, LRCH3, LRIG1, LRIG3, LRP10, LRP5, LRRC14, LRRC3, LRRC41, LRRC42, LRRC47, LRRFIP1, LRRFIP2, LRRN4CL, LSM1, LSM10, LSM11, LSM14A, LSM3, LTBP4, LTBR, LYRM1, LYSMD1, LZTR1, LZTS2, MACF1, MACROH2A2, MAF1, MAFG, MAFK, MAMDC2, MAML1, MAN1A2, MANBAL, MAP2K7, MAP3K20, MAP3K3, MAP3K6, MAP7D1, MAPK14, MAPK1IP1L, MAPK7, MAPKAP1, MAPKAPK5, MAPRE1, MARCHF2, MARF1, MARK1, MARS1, MARVELD1, MAS1L, MAST2, MAVS, MAX, MAZ, MBD5, MBLAC1, MBNL1, MCMBP, MCRIP1, MCRS1, MED10, MED13L, MED17, MED20, MED21, MED22, MED27, MED30, MED4, MEF2D, MEIS1, MEIS2, METAP1, METTL16, METTL22, METTL24, METTL5, METTL8, MFAP1, MFHAS1, MFN2, MFSD6, MICA, MICAL3, MICALL1, MICOS10, MIF4GD, MINAR2, MINDY4, MITF, MKRN1, MKX, MLH3, MLLT10, MLXIP, MMADHC, MMP21, MN1, MNT, MOB1A, MOB2, MOB3C, MOB4, MOCS2, MORC2, MOXD1, MPDZ, MPHOSPH8, MPP7, MPV17L2, MPZL1, MR1, MRGPRD, MRGPRF, MRGPRX2, MRM3, MROH7, MRPL10, MRPL11, MRPL16, MRPL20, MRPL24, MRPL33, MRPL34, MRPL35, MRPL38, MRPL43, MRPL49, MRPS17, MRPS25, MRPS26, MRS2, MRTFA, MS4A2, MS4A4E, MSANTD4, MSRB1, MSRB2, MSRB3, MTA1, MTAP, MTERF2, MTFMT, MTFR1L, MTMR12, MTMR2, MTNAP1, MTOR, MTR, MTRF1L, MTRFR, MTX3, MUL1, MUS81, MXI1, MXRA7, MYADM, MYCBP, MYEF2, MYH11, MYL6, MYL9, MYLK, MYO16, MYO1C, MYO9A, MYOC, MYOCD, MYZAP, N4BP2L2, NACC2, NADK2, NAGA, NANOS1, NAP1L1, NAP1L4, NAV2, NAXD, NAXE, NBN, NBPF20, NCK2, NCKAP1, NCOA6, NCOR1, NCOR2, NDE1, NDST2, NDUFA11, NDUFA6, NDUFAF2, NDUFS8, NDUFV3, NEGR1, NEK9, NEMP1, NET1, NEURL1B, NEXN, NFASC, NFATC2IP, NFATC4, NFIA, NFIC, NFKBIL1, NFYB, NIBAN1, NID1, NKD1, NKIRAS2, NKX3-2, NKX6-1, NLRX1, NME2, NME4, NME7, NMT1, NMUR1, NOL3, NOL9, NOM1, NOP53, NOTCH1, NPFFR2, NPR2, NPTN, NR1H2, NR2C1, NR2C2AP, NRBP1, NRBP2, NRP2, NRTN, NRXN3, NSA2, NSMAF, NSMCE1, NSMCE2, NSMCE4A, NSRP1, NSUN5, NT5C3B, NT5DC3, NTAN1, NTN1, NTRK1, NUB1, NUBP1, NUBP2, NUBPL, NUCB1, NUDC, NUDT2, NUDT4, NUMA1, NUMB, NUTF2, NXF1, NXN, ODC1, OLFML2A, OPN1SW, OPTC, ORAI3, OSBPL5, OSER1, OSGIN2, OSR1, OSTM1, OTOGL, OXSR1, P2RX2, P2RY14, P3H2, PACSIN2, PAF1, PALLD, PANK4, PAPOLA, PAQR3, PARD3, PARD3B, PARL, PARN, PARP16, PARP3, PARVA, PAWR, PBRM1, PBX1, PBX2, PBX3, PBXIP1, PCBD1, PCDH7, PCGF6, PCIF1, PCMTD1, PCNP, PCNX1, PCSK7, PDAP1, PDCD10, PDCD5, PDCD7, PDCL3, PDE12, PDE3A, PDE5A, PDE9A, PDGFA, PDHB, PDLIM3, PDLIM4, PDLIM7, PDPR, PDZRN3, PDZRN4, PEAK1, PELI3, PELO, PER3, PEX11A, PEX14, PEX39, PFKP, PFN1, PGBD1, PGM5, PGRMC2, PHB2, PHC2, PHC3, PHETA2, PHF10, PHF13, PHF19, PHF2, PHF21A, PHF23, PHLDB2, PHOX2A, PI16, PIAS1, PIAS3, PIEZO1, PIGC, PIGG, PIGP, PIH1D1, PIK3CA, PIK3R1, PINX1, PIP5K1C, PITPNB, PITPNM2, PITPNM3, PITRM1, PITX2, PKD2, PKDCC, PKIG, PKN1, PLA2G2C, PLCB1, PLCB4, PLCD4, PLCE1, PLCL1, PLEKHA1, PLEKHA3, PLEKHA5, PLEKHG2, PLEKHO1, PLEKHO2, PLOD3, PLPPR2, PLSCR3, PLXDC1, PLXNB1, PM20D2, PNISR, PNMA1, POGZ, POLA2, POLD3, POLG, POLR1D, POLR1F, POLR2B, POLR2E, POLR3GL, POMZP3, POP4, POPDC1, PPARGC1B, PPDPF, PPM1F, PPM1L, PPP1CB, PPP1R11, PPP1R12A, PPP1R12B, PPP1R12C, PPP1R14A, PPP1R2, PPP1R21, PPP2R2D, PPP2R5C, PPP2R5E, PPP4R1, PPP6R3, PPTC7, PRDM11, PRDM5, PRDM8, PRDX6, PRICKLE2, PRIMA1, PRIMPOL, PRKAA2, PRKAB2, PRKAG1, PRKAG2, PRKAR2B, PRKCI, PRKG2, PRKRA, PRMT2, PRP4K, PRPF31, PRR14, PRUNE2, PRXL2C, PSEN2, PSKH1, PSMB1, PSMB4, PSMB6, PSMC3, PSMC5, PSMD4, PSMG2, PSMG4, PTAR1, PTBP2, PTCD1, PTGES3L, PTGFRN, PTGIS, PTGS1, PTMS, PTPN12, PTPN14, PTPN21, PTPN9, PTTG1IP, PTTG2, PUF60, PUM2, PURA, PURB, PUS1, PXN, PYGB, PYGO1, PYGO2, QRFP, R3HCC1, RAB11FIP3, RAB13, RAB1B, RAB23, RAB27A, RAB29, RAB31, RAB34, RAB35, RAB3GAP1, RAB44, RAB4A, RAB5B, RABAC1, RABGAP1, RABGAP1L, RABGEF1, RAD1, RAD21, RAD50, RAD54L2, RAI1, RAMP1, RANBP2, RANBP3, RANGRF, RAP1A, RARB, RASD2, RASL11A, RASL12, RASSF3, RASSF8, RAVER1, RAVER2, RBFOX2, RBM38, RBM4, RBM42, RBM6, RBMS1, RBPMS, RBPMS2, RC3H1, RC3H2, RD3, RDH10, RDH14, REEP1, REEP3, RELA, REM1, RERE, REXO2, RFLNB, RFTN1, RFX2, RFX5, RGMA, RGMB, RGP1, RGS13, RGS2, RGS9, RHBDD1, RHEB, RHOA, RHOB, RHOC, RHOJ, RHOQ, RIC1, RIC8A, RIMOC1, RIPK1, RIPOR1, RMC1, RMDN1, RMND5B, RNASEH1, RNASEH2B, RNASEH2C, RND3, RNF10, RNF103, RNF14, RNF145, RNF150, RNF167, RNF185, RNF216, RNF25, RNF26, RNF38, RNF41, RNF5, RNH1, RNPEPL1, RO60, ROCK1, ROCK2, ROGDI, ROR2, RPA1, RPAP1, RPF1, RPL17, RPL27, RPL36AL, RPL5, RPP21, RPRD1B, RPRD2, RPRM, RPS16, RPS19BP1, RPS27L, RPS6KA5, RPTOR, RPUSD2, RPUSD3, RRAGA, RRAS, RRP36, RRP8, RSBN1L, RSPH3, RSPO3, RSU1, RTF1, RTF2, RTL6, RTRAF, RUFY1, RWDD1, RWDD4, RXRB, RYK, S1PR3, SACK1D, SACS, SAE1, SAMD4B, SAMHD1, SAP30, SAP30BP, SAP30L, SARM1, SARNP, SART1, SAXO6, SBDS, SCARA3, SCARA5, SCMH1, SCN7A, SCUBE1, SCYL1, SCYL2, SDAD1, SDHAF1, SEC22C, SEC23A, SEC24B, SELENOM, SELENON, SELENOW, SEMA3A, SEMA3C, SEMA3E, SEMA4B, SEMA4C, SENP3, SENP6, SEPTIN10, SEPTIN9, SERAC1, SERINC3, SERTAD3, SESTD1, SETBP1, SETD1A, SETD1B, SETD3, SETMAR, SF1, SF3A3, SFMBT2, SGCA, SGCB, SGCD, SGF29, SGMS2, SH3BP5L, SH3D19, SH3PXD2B, SHISA3, SHISA5, SHROOM3, SIGLEC1, SIGLEC6, SIGMAR1, SIN3A, SIPA1L2, SIVA1, SIX5, SKAP2, SKI, SKIC2, SLAIN2, SLC12A2, SLC12A4, SLC1A7, SLC25A12, SLC25A26, SLC25A27, SLC25A28, SLC27A6, SLC29A1, SLC29A3, SLC2A12, SLC2A4, SLC2A4RG, SLC2A9, SLC37A3, SLC38A1, SLC39A13, SLC45A1, SLC4A2, SLC4A7, SLC5A7, SLC71A1, SLC9A9, SLIT2, SLITRK3, SLK, SLMAP, SLX9, SMAD4, SMAD9, SMARCA5, SMARCC1, SMARCD2, SMARCE1, SMG5, SMG6, SMIM12, SMIM26, SMO, SMTN, SMU1, SMUG1, SMURF2, SNAP29, SNAPC2, SNAPC5, SNAPIN, SNF8, SNIP1, SNTB2, SNW1, SNX11, SNX15, SNX17, SNX19, SNX2, SNX27, SNX33, SNX7, SNX9, SOBP, SOCS4, SOCS5, SOD3, SON, SORBS1, SOS1, SOS2, SOWAHC, SPARCL1, SPART, SPDYA, SPECC1L, SPEG, SPG21, SPINDOC, SPNS1, SPOP, SPOPL, SPR, SPRYD3, SPSB1, SRCAP, SREK1IP1, SRF, SRP68, SRR, SRSF1, SRSF4, SSBP2, SSC5D, SSPN, SSR3, ST3GAL3, STARD13, STARD9, STAT3, STAT6, STAU1, STIM1, STK3, STK35, STK38, STK38L, STK39, STK40, STOM, STOML2, STON1, STRN3, STRN4, STX16, STX17, STX2, STX8, STXBP4, STXBP6, STYX, SUDS3, SULF2, SUN1, SUN2, SUPT20H, SUPT6H, SURF1, SUZ12, SVIL, SYDE1, SYDE2, SYF2, SYNC, SYNCRIP, SYNJ2BP, SYNM, SYNPO2, SYPL1, SYS1, SZRD1, SZT2, TAB1, TAB2, TACC1, TACR2, TADA2B, TAF11, TAF5L, TAF6, TAGLN, TANC1, TANGO6, TAX1BP1, TBC1D1, TBC1D17, TBC1D20, TBCC, TBX5, TCF12, TCF21, TCF7L1, TCOF1, TEAD1, TEAD2, TEAD3, TECPR2, TENT5B, TEP1, TES, TESK1, TFDP2, TGFB1I1, TGFBR2, TGFBR3, THAP1, THAP11, THAP3, THAP4, THAP7, THAP8, THBS3, THG1L, THNSL2, THOC5, THOC7, THRAP3, THRB, THUMPD1, TIMM10B, TIMM22, TIMM44, TIMMDC1, TINF2, TIRAP, TJP2, TKT, TLE5, TLK1, TLN1, TMC3, TMEM106C, TMEM108, TMEM109, TMEM115, TMEM127, TMEM129, TMEM14C, TMEM150A, TMEM165, TMEM183A, TMEM186, TMEM200B, TMEM245, TMEM250, TMEM252, TMEM255B, TMEM273, TMEM43, TMEM64, TMEM80, TMEM88, TMEM8B, TMOD1, TMTC1, TMTC3, TMUB1, TNFRSF1A, TNFSF12, TNIK, TNIP2, TNPO3, TNRC18, TNS1, TNS2, TNXB, TOB2, TOMM40L, TOR1AIP1, TOR1B, TOX, TOX2, TOX4, TP53RK, TPBG, TPCN2, TPD52L2, TPM1, TPM2, TPPP3, TPRA1, TPSAB1, TPSD1, TPSG1, TRADD, TRAF5, TRAF7, TRAPPC11, TRAPPC12, TRAPPC3, TRAPPC9, TRIM13, TRIM21, TRIM26, TRIM28, TRIM39, TRIM44, TRIM47, TRIO, TRIOBP, TRIP10, TRIP6, TRIR, TRIT1, TRMT10B, TRMT61A, TRNAU1AP, TRPC1, TRPC6, TRPS1, TSC22D2, TSEN15, TSEN34, TSHZ3, TSLIG1, TSLIG3A, TSLP, TSPAN11, TSPAN15, TSPAN18, TSPAN2, TSR1, TSR3, TSSC4, TSTD2, TTC23, TTC28, TTC31, TTC4, TTF1, TTLL11, TUBA1A, TUBB6, TULP3, TUSC1, TWF1, TWSG1, TXLNA, TXNRD1, TYW3, U2AF1, U2AF2, UBALD1, UBAP1, UBAP2, UBE2E1, UBE2E2, UBE2F, UBE2G2, UBE2I, UBE2L3, UBE2Q2, UBE2V1, UBE3B, UBE3C, UBE4B, UBOX5, UBP1, UBR1, UBR4, UBXN1, UBXN10, UBXN2A, UBXN2B, UCK1, UEVLD, UFD1, UFSP1, UFSP2, UIMC1, ULK1, UNC45A, UPF1, UPF2, UQCR11, URB1, URGCP, UROD, USB1, USF3, USP12, USP19, USP20, USP21, USP31, USP34, USP39, USP4, USP7, VAC14, VAMP5, VANGL1, VAPA, VASP, VCL, VDAC2, VEZF1, VEZT, VIP, VIPAS39, VIPR2, VMAC, VPS11, VPS13A, VPS13B, VPS13D, VPS18, VPS26C, VPS29, VPS35L, VPS37A, VPS37C, VPS39, VPS45, VPS72, VWA1, WASF2, WASHC3, WBP1L, WBP4, WDCP, WDR1, WDR33, WDR35, WDR6, WDR70, WDR82, WDTC1, WFS1, WIZ, WLS, WNK2, WNT5B, WNT9A, WSCD2, WWTR1, XKR4, XPA, XRCC6, XYLT1, YAP1, YBX1, YPEL5, YY1, YY1AP1, ZBTB16, ZBTB26, ZBTB39, ZBTB4, ZBTB40, ZBTB45, ZBTB7A, ZBTB8A, ZC3H10, ZC3H18, ZC3H7A, ZCCHC24, ZCCHC9, ZDHHC1, ZDHHC4, ZDHHC7, ZEB1, ZER1, ZFAND3, ZFAT, ZFP2, ZFPL1, ZFYVE1, ZFYVE21, ZHX3, ZKSCAN3, ZKSCAN8, ZMAT5, ZMPSTE24, ZMYND11, ZMYND8, ZNF106, ZNF112, ZNF12, ZNF134, ZNF142, ZNF143, ZNF154, ZNF174, ZNF181, ZNF208, ZNF219, ZNF232, ZNF234, ZNF263, ZNF266, ZNF280D, ZNF282, ZNF287, ZNF304, ZNF317, ZNF319, ZNF32, ZNF322, ZNF337, ZNF343, ZNF345, ZNF347, ZNF35, ZNF354A, ZNF354B, ZNF354C, ZNF358, ZNF398, ZNF407, ZNF410, ZNF426, ZNF444, ZNF471, ZNF48, ZNF480, ZNF500, ZNF501, ZNF503, ZNF511, ZNF512, ZNF518B, ZNF527, ZNF558, ZNF561, ZNF562, ZNF580, ZNF584, ZNF585A, ZNF585B, ZNF609, ZNF615, ZNF629, ZNF639, ZNF649, ZNF652, ZNF655, ZNF665, ZNF668, ZNF671, ZNF672, ZNF688, ZNF691, ZNF71, ZNF740, ZNF747, ZNF76, ZNF768, ZNF775, ZNF777, ZNF778, ZNF784, ZNF787, ZNF835, ZNF844, ZNF846, ZNF865, ZNG1A, ZNG1B, ZNRD2, ZSCAN18, ZSCAN20, ZSCAN21, ZSCAN29, ZSCAN31, ZSCAN32, ZSCAN9, ZSWIM1, ZSWIM8, ZYX, ZZEF1
Column: 41467_2020_20087_MOESM11_ESM.xlsx-Supplementary_Data_8B-FinucaneSEG_Esophagus_Muscularis
Caption: S-LDSC. We determined that the non-coding annotations retained the bulk of the overall signals (**8**)  Supplementary Dataset 8

Paper: PMC7721881 (part 40 of 81)
